Gene lists read by software from the paper's tables and supplementary files (Rummagene). Names were converted to human gene symbols, whatever the organism studied; row order is not kept.

Genes (7): BAX, BCL2, B2M, CASP3, MYD88, RELA, NLRP3
Column: v1.xml-Table_2-Gene

Paper: PMC13709201
